Paper: PMC11546494
Source: Rummagene, which extracts columns of genes from supplementary tables. Genes are given as human symbols even where the study used another organism, and not in the table's order.

Column: ijms-25-11722.nxml-Table_1-Disease
Genes (24): NEUROG3, ABCC8, BTD, OTC, DBT, CTNS, GCDH, SLC25A15, ACAT1, SUCLG1, HLCS, SLC37A4, OXCT1, ASL, CBS, MCCC2, IVD, BCKDHA, KCNJ11, LDLR, GLUD1, AGL, ASS1, GALK1

Column: ijms-25-11722.nxml-Table_4-1st_Disease_Detected
Genes (8): CBS, BTD, ACAT1, DBT, HMGCL, NEUROG3, GLUD1, CTNS

Column: ijms-25-11722.nxml-Table_4-Identified_Second_Monogenic_Disease
Genes (8): TTN, MSH6, ABCA4, G6PD, COL4A5, FGFR2, VCAN, PIKFYVE
